Source: Rummagene, which extracts columns of genes from supplementary tables. Genes are given as human symbols even where the study used another organism, and not in the table's order.

Genes (175): ADH4 ADM AGPAT2 AKNA ALDOC ANGPTL4 ANKRD37 ANKRD9 ANTXR1 ARG1 ASNS ATF3 ATOH8 B9D1 BAIAP3 BBC3 BEX1 BMF BNIP3L C9orf152 CA9 CAPN12 CARD19 CCDC17 CCDC183 CCNG2 CD248 CDCA7 CEBPD CEMIP CHAC2 CHST15 CLDN2 CLIC3 CLSPN COTL1 CRIPTO CRIPTO3 CTH CTSK DDC DGKK DKK1 DLX2 DLX3 DNAJC12 DNHD1 DOK3 DUSP1 DUSP8 EEF1A2 EFNA3 EGLN3 EGR1 ELF3 ELOVL6 FAM111B FAM13A FARSB FGF17 FGFR2 FIGNL1 FOS FOSL2 FSTL3 FXYD1 FZD7 G6PC1 GABARAPL1 GADD45B GPD1 GPHA2 GPR146 GRAP GSTA1 GSTA2 GSTA3 GTF2IRD2B HCAR2 HCAR3 HDAC5 HECA HK1 HMGCR HPX HSF4 IGFBP3 JUNB KANK4 KCTD11 KIF20A KLF11 KLF7 KLF9 KLHL24 KRTAP5-1 KRTAP5-3 LIF LPCAT1 LPIN1 LSP1 MAB21L3 MALT1 MAP2K6 MAP3K8 MBD5 MBL2 MON1A MPC1 MT1A MT1E MT1F MT1G MT1H MT1M MT1X MXI1 MYEOV NPPA NR4A1 P2RY8 PANX2 PDGFB PDZK1 PERM1 PFKFB3 PIF1 PIK3AP1 PIMREG PLAU PLEKHA2 POU2AF1 POU5F1 PRIMA1 PRODH2 PRSS8 PYCR3 RASD1 RNASET2 RNF183 RNF19A RORA RTN4R SDF2L1 SEMA3G SKP2 SLC16A10 SLC23A1 SLC39A10 SLC66A3 SLCO2B1 SPTLC3 STARD4 SV2A TAGLN TCF19 TCP11L2 TICAM2 TMEM201 TMPRSS9 TNFSF10 TNFSF14 TNFSF9 TNNC1 TNS1 TP53INP1 TRAPPC6A TREX2 TUBB1 VAV3 YPEL2 ZFP36 ZNF395 ZSWIM4 ZSWIM6
Column: table2.xlsx-CLUSTER_1-Unnamed_3
Caption: Click here for additional data file

Paper: PMC8312399
